Gene lists read by software from the paper's tables and supplementary files (Rummagene). Names were converted to human gene symbols, whatever the organism studied; row order is not kept.

Genes (904): KPNA4 SERAC1 CEP95 SNAP91 CABCOCO1 EPGN SPAG17 DNAJC3 ATP1B3 ARID2 TNKS2 WDR76 CCDC38 MAT2A ZBTB11 SMAD2 GAGE2E ABHD13 CTAGE15 ANAPC1 USP9X ACSL4 PRKD3 PHF11 ZNF322 STXBP5L CSGALNACT2 DSC2 CNBD1 NUP155 MYO3A DBT HERC1 PRKAA1 COL19A1 TNPO1 PPP3R1 DDX46 WDR44 CDADC1 ARMC3 MED4 CCAR1 NABP1 CATSPERT WDR75 ZFAND5 LRRC72 TDRD1 DCLRE1A DAZ4 SPPL2A WDR35 CMYA5 HOOK3 ANLN PSMA4 MSH2 KIFAP3 SVIP SASS6 THOC2 ATAD2B SP4 ZBED8 PIGK RPS3A RAB3GAP1 TOPBP1 MGAT4A CLEC7A CCDC125 AZIN1 GJE1 AASDH PPM1B NOL10 CFAP97 ZNF665 CHML EFR3A ARMC8 ACAD11 COG5 PANK3 SLC35A1 TAX1BP1 BMAL2 MTMR6 ANKHD1 PCCA DNAJB14 CENPE CCDC39 RWDD1 EIF3M AIMP1 TRMT10A VPS35 RPGRIP1L NPHP1 FAM227B SOCS5 DSC3 MMRN1 CEBPZ ADGRB3 FHIP2A TDRD5 GMNN WASF1 OXR1 MRPL39 RB1 PTPN22 ZGRF1 AXDND1 ARFGEF1 APPBP2 MCMDC2 HCFC2 DNAI3 GTF2F2 FRRS1 TTC14 LMBRD2 UBE2B ANKRD30A TIGD7 FNIP1 LSM8 SMN2 ATP2C1 SLF2 NAP1L1 KIF5B GTF3C3 PAFAH1B1 PDS5B SRSF7 SMR3B SLC30A6 RASA2 ETFDH PCNX4 GPBP1 CLEC2B ROCK2 TCEA1 CCSER1 LPCAT2 TRAPPC2 USP9Y EHBP1 NFE2L2 HMGCS1 CHAMP1 ZBTB44 CEP126 WNK3 SAMD15 EPS8 REPS1 CRYBG3 PGAP1 ACTR10 RIMS2 ITPRID2 CLOCK HSF2 AKAP5 FAM111A MACC1 SNAPC1 CDC50A PHIP MTHFD2 RAMAC KCTD3 C17orf75 CCDC171 MYEF2 IQUB CYLD BCAP29 ZBTB33 MICU2 FBXL5 MSH6 UBE2J1 MTERF2 CEP120 RELCH NR2C1 TLK2 DENND4C ASAH2B SEPSECS CCNG2 ODAM CEP295 DLAT UBXN7 RABEP1 SLC41A2 CCNC SSR1 CUL4B TDRD3 MYO6 CDH9 PHC3 ENAM RAB9A BBX ZNF616 SENP7 CD55 GGNBP2 IL18 LRR1 APELA KHDC4 KDM6A PSMA3 ABCD3 PALB2 FAM204A CLIP4 NAPG SLC26A7 SNX4 SRP19 STAM PLOD2 BRWD3 MBTPS2 RNPC3 ZNF106 FZD6 NUDT12 EXOSC8 CFHR1 TAF1B RAPGEF6 RALGAPB AGFG1 GBE1 XPO4 MNS1 CDC37L1 WASHC4 TBCEL NFATC3 STAMBPL1 MCF2 GK3 NUCB2 DYDC1 SPRYD7 OBI1 PKD2L2 PROS1 LRPPRC GPR82 HPGD PPIL6 PFDN4 RSPH4A TPTE ANKRD30B NBPF20 ZNF776 LRRC9 TLK1 SLMAP ANKRD18A VCAN FYB1 SKA3 GPR34 MMGT1 ZMPSTE24 DCAF6 PTPRQ SUV39H2 HNRNPR RIDA CAGE1 XIRP2 CLPX LARP7 DHX29 CTNNAL1 SMC5 IFI44L SMC6 CFAP47 BBS7 SEC63 IDE LDHB RANBP6 PLRG1 SCAPER SLC71A1 ZC3H13 SLC4A7 EML4 BCAS2 TRMT11 FRS2 ATG2B LXN BOD1L1 SPATA4 ELF1 DAZ1 CHAC2 SPART HNRNPH3 SACK1B HELB GLIPR1L2 BRIP1 ALG11 TANK HERPUD2 VTA1 DSC1 USP34 LDHC ATP7A ASB5 TEC ZNF302 CCDC160 ZDHHC13 MGAT4D OR5H2 EBLN2 ST7L FAM91A1 WDHD1 SMURF2 ZNF804B OSGIN2 MASTL RLIM AURKA SON PGM3 CNST UBR5 USP15 GAGE13 CFAP210 CEP63 CNTLN IFT74 DDX60L DNAJC13 DOCK11 SESN1 ERLEC1 NME7 COX16 KPNA3 BAZ2B SCN7A RNF38 CCDC14 UBXN4 NUP107 HGF PNLIPRP3 CCT2 CENPU DNAH8 VPS4B MED7 TUT4 SOS2 DNAH14 KANSL1L ANKIB1 INTS7 UBE2K TBC1D8B CEP152 BTG3 C2CD5 SPDL1 ZCCHC10 AKAP11 TASOR GABPA TAB3 MYNN SPATA17 SPEF2 SREK1 UBE2V1 ZC3H7A SLC24A5 SPOPL IL18R1 CFAP300 FXR1 DAZL L3MBTL3 MPHOSPH9 DDX3X SLC30A7 NOL11 TTC21B CBLL2 ASPM GPR160 UBE2G1 MFN1 CMC1 SMARCC1 WDR33 ICA1L KITLG PUS10 THAP12 THNSL1 ZNF813 ATAD2 ANKRD17 PLEKHH2 CYP20A1 LY75 NAE1 MAP3K7 NDC80 ARSK ZMYM4 MIER3 RUFY2 GMPS PRMT9 ELF2 OTUD4 UBA3 LRBA TOPAZ1 FBXO4 HIKESHI BCLAF3 UBA5 PSMA2 CEP192 EVI5 NUP205 ALMS1 VIP TEX11 VAMP4 INTU PPP4R3A CACNA2D1 NKTR KLHL7 MTRF1L LSM14A NUFIP2 PRKRA CFAP54 RNF111 CCNB1 PNISR ZNF418 ACRV1 HNRNPK TC2N CLEC2A CWC22 ACVR2A MED13 MAGOHB P4HA1 ME1 TRPC1 BBIP1 OR6C70 SGTB MICOS10 RGS22 RGS13 SLC6A15 ACADSB HMGCLL1 MAPK6 SAMTOR BET1 ZNF836 HPRT1 ARL13B ZNF578 DIS3 MYBL1 DUSP19 C1GALT1C1L OTOGL TBC1D32 EAPP CENPI ALG5 TPP2 LCA5L ETF1 ZRANB1 SMPX CIP2A PHF10 ZNF860 PCLO ANKRD26 AGTPBP1 RESF1 SLC25A14 RAD51C SESTD1 UHRF2 NRK ZNF761 POLI IMPACT PALS1 ZNF415 MIB1 APAF1 ANKRD18B CEP20 SACS BBS12 GFM1 KLHL2 POLR2B TECRL FAIM NOC3L IL23R LRRC40 RAD17 RBBP6 MAN2A1 STK3 CSTF3 XPOT STIL HELQ MORC3 KYAT3 KIF23 ESF1 PDE7A NUP58 RBPJ PMPCB LTV1 NCK1 LEPR COG6 LRP12 FMR1 L2HGDH EYS EIF3A CTAGE6 EML5 RNFT1 ATF1 TRIM37 SLITRK6 PIERCE2 EPHA7 PREPL AHI1 FAM184A IPO5 HYAL4 PTCD3 BIRC6 EBLN1 RIPK2 PEX3 AKT3 NFAT5 VIRMA IFNAR1 B3GALT2 KATNAL1 COPS2 SANBR VRK1 GTF2A1 STXBP3 COMMD10 ETFRF1 MTX2 PPP4R4 TRMT1L DECR1 SS18 LIN7C OR5H15 ODAD2 TSLIG1 WRN STAU2 GLRX3 SPAG6 GOLT1B LY96 CLEC4D DMXL2 ARMC1 DIAPH2 DOCK7 TRMT13 TWF1 BIRC3 N4BP2L2 ZNF480 MTM1 PCGF5 RADX PLAA ZFR CDK17 SLTM NT5C3A FCHO2 PSMD12 ZNF160 PLEKHA5 PYROXD1 RIOK3 ANKHD1-EIF4EBP3 FBXO5 SEC24B APPL1 PEX1 AP3B1 RPS27L CDC42 UTY SPMIP4 RBM34 ZEB1 STMP1 KMT2C COL5A2 GPSM2 NECTIN3 DDX3Y NR1H4 HBS1L SFR1 RTN4IP1 C21orf91 ACAT2 MSANTD4 CCT8 USP16 TRUB1 KMT5B MMS22L KLHL4 LCA5 ALG6 ZMYM6 CREB1 NTS AKAP7 TMEM156 NEK7 WSB1 SETX ORC2 FER ARB2A MAP4K3 ZNF143 ALG10 PPP2R3C BIVM TTC1 DPM1 SLC9C2 SPMIP10 ANKRD20A1 EIF2A LEKR1 NPS DPP8 STXBP5 TRPA1 SLC38A6 POLQ EIF2S3B ASXL3 NF1 DAZ3 ZNF326 ZNF765 PPP6C ITGB1 TRIP12 NUFIP1 LEO1 ARHGAP42 DICER1 ZC3H6 TOGARAM1 CROT C5orf22 CUL2 RAD51AP1 USP25 RBL1 METAP1 STAM2 ATRNL1 EBAG9 XRCC2 AK9 HSFY2 RPP30 GK UFL1 NBPF19 CDCA2 CAPZA1 RNF2 SRSF5 TAF2 BCLAF1 NUP54 WAC SMARCA5 RTCA TRDMT1 KLHDC2 CDC40 ZCRB1 REV3L PROSER1 FRYL UFSP2 CFAP36 RPS6KC1 SLC30A5 ZNF600 HERC4 ATG12 GPCPD1 PBOV1 SEC62 RNF170 EIF5 REV1 XIAP DZIP3 OLA1 EXOC1 ATXN3L UBR2 THOC7 FANCL SQLE CIBAR1 PELI1 PPP2R3A LTN1 CATSPERB COL11A1 AADAT CEP57 TM9SF3 FAP HSFY1 DNAJC2 AFM SLC35A3 EIF3E EIF2S3 MMADHC RPF2 FNBP4 SENP1 NBEA ABHD17B SMG1 ASNS ORC5 CUTC CEP97 ERI1 LDHAL6A CADM2 SNW1 ACADL RARS2 SPG21 PPP3CB PRKCI ZHX1 PTEN LRRC49 ATF2 MIX23 ADAMTS20 CPAP CEP43 SUPT20H SLC26A2 DEPDC7 CPSF2 USP24 USP37 CLSPN SMN1 RFESD MEIOC GAB1 ITGA4 MAK ERCC6L2 RBBP8 KDM3A DNAH12 WDR41 IFIH1 SAGE1 GYPE CDC5L TRMT10C MPHOSPH10 RFX7 TSLIG3B ZNF880 ALG10B ZC3H11D PCNP FBXO43 ZNF611 RGS1 PIGB ACSL3 CIMIP6 MCM8 NDUFAF7 FBXL3 PAGE2 LIAS HELLS SCAND3 CSPP1 ADGB UBR1 PLEKHA1 FPGT DNA2 SKIL ETFA SPAM1 CHL1 DMXL1 PPWD1 CDC27 CATSPERE TRAPPC2B NEDD1 IL7 ZFAND4 CAPRIN1 TGS1 STRBP RPF1 ATOSA PWWP3B CEP162 CYRIB ERI2 SLK KIAA0232 SETD9 PHTF2 PPP4R3B MIA3 AGA TCERG1 ANKRD36C XRN2 SPRED1 HBP1 OMA1 FANCB RPAP3
Column: mmc2.xlsx-Ambi_subgroup_4-Gene_list
Caption: Supplementary File 2

Genes (215): WDR6 DLGAP4 CD1E EHMT1 OSTF1 TSLIG3A SPAG5 GLIPR2 CKAP2 MAP1A TIGAR ERC1 TSHZ3 RPS27L HMGCL TACC3 WRAP53 DIAPH1 CTSD GCAT PLGRKT MSMO1 RER1 NFKB1 SCD5 KIF21A CFL1 FDFT1 CA8 RNF25 KCTD12 TAX1BP3 KIF23 EMC7 KANK4 PDCL3 MYO1G TRAPPC10 NRBF2 PPIG SYNE2 TTC9C MIF UBE2I SMPD3 TRIM23 GINS3 TFAP4 EDC4 ARHGEF2 STMN1 REPS1 BMP3 PXN ERCC6L UGDH DENR CEP41 HSPB1 MTMR3 ATG7 EXOC8 PDPR NUP160 MRPL13 WDR46 PTGES3 IKBKB CHI3L2 PNN ATP2B4 LRSAM1 RABGAP1 BEND3 CDC20 ERBIN HERC2 EPB41L2 TRIM21 MVK PRC1 BIRC5 CCM2 ZNF318 TMED7 MICAL1 CHCHD3 STEEP1 REXO4 CCDC90B H1-5 PHKA2 ATP11C EPM2AIP1 MMAB VCL MOCS2 ARHGAP15 NXN HMGCS1 ITM2C RNF168 CDK17 PPP1R9B C11orf68 TCF3 NVL CDS2 COXFA4 NUP42 LIMA1 HSPH1 HAUS6 CPSF4 RSF1 SMAP2 NQO2 GMFB SELENOO GTF2E1 AS3MT GPX1 NME3 IDI1 LGMN BUB1B NUTF2 RBM3 TMX4 ZYX MYL12A PRKCI RRAGC UQCRB MED18 GMPPA SLC12A2 CHORDC1 SCFD2 PRKD2 MOV10 BAIAP2 BCHE DNAJC19 LYPLA2 PCYT1A ATP5MG RAB27A HAUS5 ZBTB21 INCENP RPTOR PIR HSPA1A LCP2 MAP1S ASCC3 ACIN1 KIFC1 CD5 FRMD4B SESN2 UTRN AAR2 RABGGTA EIF2B4 B2M TP53 COA7 FHL1 PPP1R12C GAN SPAST SUN2 WDCP MED15 TATDN1 FTH1 DNAJB12 PDP1 SOAT1 DTX1 LDLR SPC25 HTRA2 TOMM22 HMMR SLC30A7 TAB1 MAP2K4 DERA VAMP7 TK1 VPS28 PLK1 ARIH2 BPTF FADS2 RNF2 MNAT1 BCAS3 STK17B ENDOD1 NDUFA11 MED17 SUMF2 AAK1 MCM2 AURKA KIF11 KCTD20 SMIM12 DNTTIP2 KCTD9 KGD4
Column: mmc3.xlsx-HIV-1-see_cited_references
Caption: Supplementary File 3

Genes (244): AK1 ATP5F1C SHMT1 HSPA1A H3C15 POLR2D SEC24C SYNE2 DENND4B TLN2 FANCD2 RAE1 ACTR1A API5 PEPD NUCB2 RPL27A RPS7 PRUNE2 TCOF1 CSDE1 LSM1 BCCIP PYGB XPO1 PARK7 SERPINB9 MYH15 AP2B1 SCYL2 SF3B4 ANXA1 VCL CYRIB SMG1 STIL HSPG2 PLXNB2 SPG11 EIF2A ASAH1 CUL4A PES1 EPB41L2 NEFL FARSB ZNF292 DDX19B AASS PFDN6 GNA13 TSSK4 ITGB4 PPP4R4 GMPS MCM3 RPL5 DYNC1H1 COG2 EIF3I FBXL2 SUPT6H KRT1 DGCR8 DRG1 WDR19 ANKK1 EIF3H PRCP TLR4 ANKFY1 ABI2 NPHP3 EIF5A NUCLEOLIN H2AC18 SLC5A8 BCAT1 CRYZ NIT1 ARHGEF11 PCLAF RAP1B SYMPK ARF4 XIRP2 PSD EEF1A2 DENND2A METTL25 CLASP1 MAP4K4 RIC8B FERMT3 PFN2 SLC25A11 DECR1 ZSWIM8 MSH2 BTF3L4 ERBB2 EDC4 DSCAML1 ACP2 F5 PRIM2 NPM1 LIN28A PDIK1L TRIO DBT PSMA4 BPTF MPRIP IQGAP2 STXBP1 TBCB CCDC146 VPS13A CCDC136 MAP4 KIRREL3 PA2G4 CKB RPS6KC1 MYH9 ZNF638 ACO2 SPICE1 GPR85 COPS3 STARD9 PSMD6 C1QBP DOCK4 PSMC2 CRB2 RAB2B RPS10 SAMD9 LOXHD1 BMS1 RNPEP BRCA1 ACAD9 RPL15 LBR ERCC6L2 EMC1 SEC23IP NCBP1 UVRAG MCM2 RAB2A CYCS ACACA EHBP1L1 SEPTIN4 ERP44 EIF2S3 YWHAB PNPT1 TPP2 KIF20A APEX1 PSMD2 PDHB TET2 NEK9 VPS4A PPP6R2 ITIH3 NUCB1 YWHAG KRT10 ARHGEF19 RIPOR1 CSK NXN ZFYVE26 ATP6V1A DDX6 MRE11 CLPX COL6A3 NAA15 SEC23B GUCY1B1 EPRS1 GRPEL1 PSMC1 PSMC3 UROD SLC25A3 ANLN VPS26A COX5A TOMM70 HP1BP3 TTC21A SDHA CGN CENPE CPNE3 NCAPD3 FAT1 MRPS22 MRC2 NOP56 HPX CFTR EIF5 PRPF8 OSBPL8 CKAP4 TLE1 MLH3 ANGPTL8 RPS15 NDUFS1 EIF6 ATRX RYR1 HSDL2 MYH11 RPS16 RPS6KA1 KLC1 PSMB6 KIF1A UBXN7 PKN1 RBM20 PSMB1 MYH14 CAPZB VPS13D ARPC2 ESYT1 PDCD4 RPS2 EIF3C CZIB TAGLN3
Column: mmc3.xlsx-ZIKV-Upregulated_genes
Caption: Supplementary File 3

Genes (304): EPB41L1 RPS13 TUBB CFL1 SDHA PC UQCRC2 RPL34 ACLY SF3A2 ACAT2 PIK3CB PSMD12 RPL11 RRAS TIFA ATP5F1B HSPA1L RBM25 ACTN4 UQCRQ PRPF8 GPI SOD2 EMD RPL26L1 TJP2 TPM3 RPS12 RPL23A SNRPA ENO1 ARPC3 UBA1 RPL7A EIF4A3 TUBB6 GSN LMNA RPS20 TUBA4A MAP2K1 GNAS TUBB3 CHP1 CANX RPL36 NDUFB4 DHX16 RPS5 RPS21 CYFIP1 MYH9 ATP6V1A HSPA8 HDAC1 CAPN1 ACADVL MYH14 ATP6V1C1 MDH2 ALDOC RPL12 SLC25A5 TUBB1 CS RPS27L TKT SNU13 TALDO1 RAP1A RPS16 HSP90AB1 LAMB1 HNRNPA3 NUCLEOLIN PSMB3 CALML3 DDX23 TRA2B PSMD13 GPX1 F11R ACSL3 RPL27A TLN2 EZR FLNB CLTC LAMC2 HSPA1A RPL27 RPL6 RPS3A HK1 HARS1 RPL18 SNRPD1 HADHB KRT18 HSD17B10 CTNND1 FLNA RYR2 COX4I1 ATP6V1B2 FN1 IARS2 SIN3A TUBA1A SF3B3 TPI1 COXFA4 CTTN SNRNP70 ACIN1 DCTN2 PRPF19 GNAI1 ITGB4 RPL24 TGM2 ATP6V1B1 HSPA6 LDHA ITGA3 LAMA3 RPL5 ALDH1A3 PSMD4 ACTB RPL10A VASP HADHA ATP5F1A PSMB1 RPS9 ITGB1 NDUFS1 YWHAQ PFKP LSM2 RPL30 ITGA2 U2AF2 UBA52 MSN G6PD VDAC2 TLN1 RPS27 ACAT1 IQGAP1 MYL12A SYK RPL14 CTNNA1 DHX15 DLST RPL18A RPSA RPL35 ARF1 NDUFS8 RPS4X ATP2A2 ERO1A PPP2R1A RPS19 RPS25 HNRNPM YBX3 RPS8 RPL23 VDAC1 RPL37 ITGB6 RPS18 CAV1 NDUFA5 HSPA5 TPM1 GNG12 PSMA1 CHERP RPS10 COX5B ATP6V1E1 RPS2 DSP ATP2A1 PSMD2 SNRPD2 RPS15 RPS24 HNRNPK SLC25A6 SF3B1 PPP2R2A VDAC3 CALM1 SLC25A4 RPL31 RPL4 RPL36A CPT2 GAPDH HSPA4 PDIA3 SUCLG1 HSP90AA1 MYH11 IDH3A CRKL RPL3 RHOA RPL7 SEC61B HNRNPA1L2 TUBB2A DDX5 ACTN1 ALDH9A1 RAC1 HNRNPC CYCS SPTAN1 PSME3 SDHB PRPF40A CALR BAIAP2 ADAM10 PSMA5 EPRS1 COX6B1 ATP1A1 RPL15 PGAM1 DSG2 SNRNP200 ARPC4 GNAI2 COX5A RPLP2 PDHA1 ALDOA ARPC5 PGK1 PARK7 YWHAZ RPS26 FH PSMA8 PSMD14 RPL28 RPL19 TPM2 RPS15A TPM4 ALYREF RPS23 ARPC1B SNRPD3 ACAA2 TJP1 TRA2A PCBP1 HNRNPU RPL38 HNRNPA1 PSMA4 RDX RPL17 NDUFAB1 RPL3L PDIA4 PFN1 ECHS1 CTSB NDUFS6 ATP5PB RPS4Y1 RPL35A SNRPB2 RPS3 ARPC2 PKM JUP CTNNB1 RPS7 CDC42 RPL13A DARS1 SYNC HLA-A RPL13 RPS11 RPL37A HLA-B ITGA5 RPS6 MYH10 RPL29
Column: mmc3.xlsx-IAV-Upregulated_genes
Caption: Supplementary File 3

Genes (302): RAD50 CLASP2 COPZ1 PBX2 CCAR1 RAB10 PURA STIM1 SDHA PPP1R18 YBX3 RPS17 DHX16 HNRNPM PRPF40A PSMD14 ESYT2 PRKRA ANKZF1 POR FLNC DNM2 MCM6 HCCS RBMXL1 LARP1 USP16 NAPA HEXIM1 BRD7 EIF4H PSMA4 HMGCS2 SRSF2 HMGN2 ZMIZ1 CAB39 WDR43 ADRM1 MMGT1 ATP5MF RPS14 EIF3E DDX18 SAP18 SMS MAP2K7 HNRNPUL2 EPB41 NMT1 GATAD2A SEPTIN9 AK1 RIMOC1 RNF14 PSMD8 SMN1 GNL1 PTPN12 SEPHS1 ARFGAP2 PHLDB1 SDF2L1 MPP1 DNAJC8 EMD MTDH UBXN7 BCAT1 R3HDM2 CD2BP2 ERP44 SCAF4 INTS3 MYBBP1A TXNRD2 GTF2F2 ADNP DPH5 SAMSN1 EXOSC6 BID KDM1A DNAJC17 ALDH1A2 PAXX RCOR1 RPRD1A RAB35 KIFBP AKR1C3 GRB2 SART3 SARNP FERMT3 EIF2AK2 TTF1 NOP2 PRKACA PPIP5K2 SNAP23 COTL1 CORO1C SLTM HELZ RBMX2 RBM7 RAD23B DNAJC21 PAM16 CNOT1 ADSL EML3 CT45A3 TUBG1 RBM25 RPS27 PRKAA1 RBM33 PDCD6 GSPT1 KIF3C EZR SMC6 C18orf32 POLR2C TMSB10 BRAF HDGF METAP2 CLNS1A TSN UGGT2 PDHA2 NUDT4 RHOA LRPAP1 ACACA BZW1 AKAP17A SNIP1 PREB YWHAG MAD2L1 ZRANB2 HDDC3 PPP1R35 GPS1 DDX6 GPHN ACTR1A SAFB2 GBE1 TRA2B SRPRA PPP6R3 SAR1A PELO UQCRFS1 GIGYF2 PRKAR1A EEF1A2 KDM3B EIF4A3 UCHL5 TFPT PDHB LARP4 ALDH6A1 AMBRA1 CYB5R3 SMARCE1 RRM2 DNAJC7 PC VAMP3 STK26 RPLP1 LUC7L2 MTHFD1 CARHSP1 EIF4EBP2 MAGEA1 PNPO TRAF6 UBE2J1 GPN1 RTF1 PNPLA2 MCAT REPS1 HYPK LSM1 WDR44 UFD1 THOC6 TRIP12 EFHD2 DNMT1 CDK9 MAP3K7 JPT1 CFAP298 HADH GOLGA5 USP48 HDHD2 CIAPIN1 NDUFB9 BTF3 SPART RPS3 CCNA2 CCDC82 DIP2B KIF2C SRSF1 RERE EIF4A2 MORC3 OSTF1 PABIR2 GFPT1 EIF5 SLC25A3 CLASRP DCPH1 NDUFA5 STOM ARMC1 ESCO2 PPP1CB RSBN1L CDK1 DBNL GTF2E2 CHCHD2 PSMC4 ECI2 RRAGC YME1L1 OLA1 EHD1 PIP4K2C IRF2BP2 TAF12 FTL NUP160 TOP1 GUSB TSFM TMEM209 CTR9 RPL19 MIA3 IPO8 CUTA FKBP15 RANBP9 PGAM5 ARHGAP12 NAA15 SRSF7 OPA1 ABCE1 API5 RO60 DHX30 HUWE1 TRIM24 BAG4 HDAC1 RFC3 TRMT10C SEC22B GAGE4 HDIP1 ACSL3 PPM1J SLC25A22 RPS5 TBL3 EIF3J ACTA1 THUMPD1 HOXD4 NADSYN1 OTUD6B NUCKS1 AUP1 CRTC2 ASCC3 NUFIP2 LASP1 PRCC CAD VPS28 DDX42 CEBPZ BUD13 UBE2O SQSTM1
Column: mmc3.xlsx-DENV-2-Upregulated_genes
Caption: Supplementary File 3

Paper: PMC7205639 (part 2 of 2)
